Paper: PMC9297641 (part 35 of 92)
Source: Rummagene, which extracts columns of genes from supplementary tables. Genes are given as human symbols even where the study used another organism, and not in the table's order.

Column: 12920_2022_1306_MOESM3_ESM.xlsx-GO_gene_sets_used_in_the_GSEA-Unnamed_84
Caption: Additional file 3. GO and KEGG gene sets used in the GSEA
Genes (1571): SLC16A12, CASK, CYP4V2, ACSBG2, SPHK2, ADAMTSL2, DVL3, STX1A, BYSL, STOX1, SEMA3F, RASGRP3, INPP5D, FOXC2, CCDC40, ATF7IP, AMACR, RAB11FIP5, VPS52, POLR2F, PRDM8, LIMK1, SOX14, FUT8, RPL13A, RFX5, NTRK1, RASGRP1, BICD1, E2F4, RNF4, DNAJB6, CYP11B2, ANXA2, SETD1A, SHH, SPRED3, COL13A1, NFKB2, ZMIZ2, NUF2, N4BP1, FGB, DNAI1, SLC4A4, ABL1, MAN1B1, NTF3, MBTPS2, GNAO1, DHX8, POLR3A, GNG11, HP, IFNG, FYN, NTNG1, ZYG11B, LILRA4, CHUK, LCMT1, GMPPB, HSD17B12, DMPK, PHEX, COG1, EPB41L1, IGF1, RPA3, NOTCH1, ACTB, PIK3CG, PPM1E, SYTL1, TNNT3, PPME1, WNT10B, TNFRSF21, ALDH5A1, RRBP1, NPPA, TGFB1I1, FGF18, CCDC47, CCDC8, CASQ1, TBC1D7, NDUFB10, LPGAT1, GPR15LG, IL23A, GNAS, PPCS, NEK8, GREM1, MAPK15, IKBKG, HMGCL, TRIM25, GMNN, IL33R, PDIA3, DHX37, GPR55, YTHDF1, EXT1, ENTPD7, SLC35A3, AKR1C3, GRB14, HPN, TERF2IP, INSR, PEX12, KIF11, TNRC6A, CLOCK, MAPK8, CCNT1, PDE6A, NOL3, WDR4, PLCL1, PMPCA, PDLIM7, DHCR7, ATN1, SRF, SPI1, ACADS, P2RY8, SLC44A1, SOX8, VAV2, MPL, VEZT, BCAS1, F5, PLA2G7, GLUL, RARA, RBPJ, LDLR, TASP1, INSM1, FDFT1, USP22, SDC3, SACM1L, MST1, CNIH2, EWSR1, CAV3, SLC26A2, OFD1, PLOD3, SMC3, HPGD, SEMA4G, WIPF1, RSAD2, NEK1, KCNIP3, IRF2BP2, DHTKD1, NDUFAF1, ABCD3, GPM6A, RHBDF2, ARC, SEMA6D, IL18R1, NDRG4, EIF2AK2, DGAT2, FKRP, CCR2, SENP3, MT1A, BUB3, PPFIA4, PRKAG1, DUSP2, CHST3, RPH3A, KLK10, PTCH2, COMT, TP53, IL6ST, CYP20A1, PRKCA, OGFOD1, ENY2, TP53INP1, FYTTD1, EPHB2, PLOD1, MYO5A, FASN, PTPN2, SNCA, SUZ12, TAF6, PPP2R1A, CPSF1, ITGA7, CLCNKA, EEA1, CDC20, PIM1, COL18A1, PSMF1, COIL, CRAT, FLNA, SLC25A11, VEGFA, PNKP, SIL1, RDH10, C19orf12, MEF2C, GABRB3, TGFB3, MAPRE1, LCMT2, TEAD2, YOD1, XYLT2, NR1H4, ABHD6, ERC1, EPM2AIP1, TNF, CYBRD1, COTL1, MECP2, IRF3, VAMP1, FHL1, IGFBP4, PIGC, SORL1, LRP6, CCNB1, WNT1, CD40LG, WNT2B, PCYT1A, TFR2, CLASP1, GNAI1, CHMP4C, INSIG2, PPP1R9B, MYEF2, B3GAT3, INPP5E, MED25, TPR, CHST11, XBP1, PDK4, TMCO1, MAD1L1, PYCR1, SMARCC1, HCRT, RPS15, ITGB1, MRPL33, MUC1, PAPSS2, CD9, ACVR1, MRPS9, DLAT, CUL3, YTHDF2, GSTK1, YIPF2, ALS2, TMEM86B, NRP1, LATS2, ANGPT2, PRKAG2, SRPK2, PPP2R3C, PLA2G6, LDB1, POLB, BAG3, WAC, ATP2B1, NDUFS1, RHBDF1, CD40, HLCS, HEG1, ERCC1, MTM1, CXCR4, PODXL, TOR1B, ADAMTS19, STEEP1, RAB43, EGLN1, FUCA1, MRPS16, ACACB, LTA, RPL7A, NCAPG2, DMGDH, PUS1, HSPA8, UMOD, ITGA2, POLR3B, KRTAP21-2, PUS3, PKP1, ENPP4, WRN, ODC1, LZTFL1, RNF6, ACTN2, ADAMTS10, EIF4EBP3, PDE5A, SIRT6, CTNNB1, AMBP, CYBB, TRAPPC3, G6PD, ALDH1A1, PSMB10, BMP5, CCBE1, RFPL1, PEX7, CNGB1, DPP4, NDEL1, DCHS1, APC, CHD9, GIT1, MRPS7, TIMP1, NDUFS8, PHB1, ANGPTL6, TAP1, ARID1A, CAPN13, MYD88, AGTR2, DYNC1LI2, INPP5B, MYLK2, PPARA, EHMT1, RPS19, WNT9A, PRDM5, MRPL2, EPB41L3, APLP2, FABP5, TPM1, KIFC1, FHIT, HLA-E, TTC7A, B2M, RDH8, PIGY, ATP2B4, RET, F13A1, CRYBA2, HBA1, RBBP7, ATF4, GDNF, MKKS, ICAM1, ACSL4, BGN, VPS4B, DNAL1, EXOC1, SLC39A12, CDC42, RPS7, PPP1R16B, SPRY4, ZC3H12A, CCR1, MAST2, PSMC6, GNAI2, SYP, LARP7, AKT1, POMC, SAA1, HMGB2, PSENEN, SLC39A8, FANCG, RIF1, CFH, PSMB8, TRIO, TRIB3, THBS1, GCG, CD79A, IFT88, PF4V1, CTTN, GRIN2A, ALAD, RAB21, GSN, RNF180, KCNJ5, FOXH1, FOXF1, UPP1, FADD, EDF1, COL11A1, MED28, FBXL7, ZDHHC18, TFAP2A, EPHA6, AURKA, ERBB4, EFNB2, BCL2L1, MID1, RFC5, RNPC3, FSD1, ZBTB17, TOR1A, RYK, KCNMA1, TIPARP, RAB1A, DNAJA3, KRTCAP2, CCL19, MEFV, RAF1, KISS1R, FZR1, KIF20A, PTGER3, BIRC2, CPS1, PSMC4, DDX54, GCM2, SLA, TBXA2R, BRIP1, CNOT3, MAP4, RPL35A, PDHA1, TNFRSF13B, SFPQ, ERG, SMAD3, CUTC, NNT, FBN1, NID1, FBXO7, ENOSF1, NUP85, GAST, IL17RC, RNASE6, EXOC6, KCTD1, INHBB, SOD1, PTPRN, SH3PXD2B, ERRFI1, RUNX1, GPX1, SYNJ1, SLC35D3, RHOQ, PSMC1, ROCK2, FOXJ1, SMARCA2, SHMT2, NUP43, GJB3, ASH2L, DNAJB1, DOCK1, TBK1, TNFAIP3, SMARCE1, STRC, HLA-C, NSF, DAAM1, CTRC, MGAT2, PRKCG, SLC16A2, SMS, PDGFC, ATP11C, E2F1, PLA2G4D, STXBP1, PPT1, ADAM17, GNL1, RAD23B, HMGA2, CNBP, SLC30A10, MRPS17, OGFOD2, LRP5, DYNC2LI1, RBBP8, SMARCA4, FGR, ARG1, SLC25A30, CNKSR2, KIT, ATXN3, PTN, DPF2, SPARC, RAB5B, RIGI, PBK, TAOK1, MKS1, BUB1B, RPS5, B3GAT1, ABCB11, TSPAN33, MUSK, CFTR, CRTC1, GATA3, NKX3-1, ANXA1, ATRX, IKBKB, ADAMTS13, SLC8A1, HDAC1, MIF, MYH10, PLAA, HSP90AB1, KCNH2, IL4R, MYO9B, ULK2, PCSK9, WNT2, TRIM32, RAB8A, CBR4, OAZ3, SEC24D, HDAC8, LAMB2, PCOLCE, F2RL1, PEPD, CNTNAP2, PACS1, ABCA2, WFS1, ANKRD11, PYGL, HCCS, TGFBR1, GRSF1, SLC9A1, PORCN, POLG, PEX19, GDF3, CTSC, RAB27B, RAD54B, TUBB1, LZTS2, POU4F1, SIX4, HECW2, TRIM21, MFNG, LRP1, DISC1, EVC2, NRG1, CRB1, CHD7, SERPINH1, CCDC33, EP400, CRIM1, PEX11B, SIRT3, AHR, KIF1B, MAT2A, TSEN34, SDHA, NDUFV1, MLX, ANXA6, HAVCR2, ARHGAP26, RPL18A, EPAS1, SLC30A4, HCN3, RP9, PSMD11, OGDH, CENPE, FTL, NME2, DNMT3L, APOC2, CLEC7A, CDA, TULP3, MINK1, COX4I2, HSPB1, PSMD8, GLA, MED12, SOX4, SNX25, GH2, MAPK1, GATA5, CES2, WT1, NLRP3, RPL5, HHEX, PSME1, CD19, USP2, TBC1D22A, RAB11A, ELP4, LMNA, CD59, KIAA0319, GLDC, NUBPL, ALKBH1, PGAP1, CDC42SE2, TRIP13, RAB3GAP1, RORA, MAPK10, GHSR, NR2F2, NTSR1, TIE1, ESAM, GFPT1, HADHA, ABT1, SF3B3, PTDSS1, LRRC59, RELN, LTBP4, MAD2L1, YTHDF3, BACE2, LEMD3, COL2A1, CCL21, KIFC2, EZH2, C1R, LCN2, PGAM1, ACTR10, IL6, LAPTM5, RPS27A, MRPS25, OR2T29, ZNF366, SARM1, GTF2E2, ROCK1, BCL2, COG7, GPR68, NPFF, PKLR, JMJD4, DLL1, LMBR1L, COPZ1, SFRP1, PIK3CB, CLEC2A, RASA3, MYO10, CREBBP, GPC5, PIK3CA, E2F6, RDH16, PSMD12, WNT7A, DKK1, NSDHL, FIS1, BIN1, FBLN5, PTPRQ, LCK, KIF13B, SLC41A1, EVPL, B4GALT5, HBB, TMEM100, RPL26, CDY1B, SATB2, C1QB, HOXD3, CNOT4, LCP1, ZBTB20, CHRNE, PNOC, PRNP, PDGFB, CORO1C, IFT81, RUFY3, CALR, SMARCC2, NANOS3, GP2, TMEM14B, SEMA4A, CBFA2T2, TRPM7, NFIB, RAB11FIP2, PIK3R1, NEB, BOLA3, ITPR2, HEMK2, ARL8B, HMOX1, TP53RK, STIM1, MBTPS1, RORC, RNF31, IDE, ECM2, GDF5, MSH2, CAPG, INS, FANCC, CCDC28B, MALT1, SLC25A1, STXBP6, MRPL41, ALDH1B1, RAC1, CACNA1D, OR4F3, VWF, HNF4A, DDHD2, POLR2J, SUMO1, EGFR, STAT3, FCGR2C, LEF1, NEU1, INPPL1, STAG2, PLA2G4A, NRL, METTL2A, PTPRN2, ACTA2, PTPRC, APAF1, SLC20A2, PDK1, CD36, BTRC, NFIA, NUP153, TK2, NBN, SOX10, CUL4B, GALC, ATAD1, SCAMP1, POLE, NUP62, SAR1B, FAT4, ORMDL3, PEX3, AVPR1A, SFRP2, SIN3A, M6PR, PEX14, GAS1, RPS6KB1, S100A9, SCAP, CFC1, RYR1, TMEM38B, LEPR, TYROBP, SMARCA1, PDPK1, SLC30A1, SLC6A18, CD4, GGTA1, ANXA3, CPEB3, CUL1, APP, TNNT1, TREX1, JMJD1C, TBX3, UGDH, RAD51C, TBXAS1, MME, HRAS, PRKCE, PTPRJ, NLGN4X, MCM6, SREBF1, KIF7, YWHAG, MYO1C, KIF5C, TGDS, CCDC51, LPL, RAP1B, CAV1, APTX, DCLRE1C, PDGFA, TUBB, FOS, PDE2A, PRKCD, CD34, CCL25, TNFRSF13C, PSMC5, DOCK5, ITGB2, ANTXR2, THAP7, KCNG2, CD3D, CRYBA4, NXN, HK1, PSEN1, RDX, LMAN1, SFMBT1, PRDX2, RARB, LAMP1, CAPNS1, SERPINF1, DKC1, ANGPT1, TTBK2, CACNB3, PARK7, ENPP3, AK3, RNGTT, EIF2AK1, PLCB3, MFAP5, UBE3A, ATAD3A, HYAL3, TCF12, C1orf115, IL1B, RGR, GNPAT, TBX21, CAPZB, FANCA, TGFB1, LPIN1, SLC25A19, COL9A2, CHMP2A, AP3D1, PIGQ, HOXB1, PRDM15, SCNN1B, TRPV1, DEFB103A, TGFBR2, C1GALT1C1, VPS33A, DVL1, PCDH18, GABRG3, B3GALNT2, CYP19A1, HES5, PDE4D, DDX11, SLC67A1, IFNA4, ECM1, RANGAP1, INSIG1, GPAA1, EVL, NCBP2, PLA2G3, SPINK5, MYH3, SOS1, SERPINE2, IVD, NUP107, RRM2B, PQBP1, SLC7A5, MDH2, FOXE3, YY1, SEMA3B, SH3GLB1, PPARG, RETN, LEP, AP1S2, KRTAP10-2, HPS5, SCN3A, BOK, COL12A1, DDX3X, RUSC2, MCM2, POM121, GUCA1C, GSTP1, AGXT, AXL, SKI, LCOR, PIM3, PIGL, TRAF2, GOLGA2, PTK2, PSAP, GALNS, SLC39A6, ZRANB1, ADAMTS1, TLR4, PAF1, PCOLCE2, TRPC4AP, IQGAP1, STXBP3, HESX1, ASCL1, SDC1, SLC6A8, SUPT6H, BRCA2, PTPN9, FRMD4B, MITF, NUMA1, CHRM3, HIVEP2, COL4A1, SGSH, OSBP, UBC, TRPV4, ANAPC1, NSD1, GPKOW, LBR, NDUFA9, COL7A1, PIGB, TRAIP, CAPN3, ELN, MAPKBP1, GRIA3, UBE2J1, APOL1, RPS10, POLG2, JUP, IL20RA, SLC25A31, KCNQ3, GABRD, SLC2A3, GCA, PTK2B, CACNA1A, STX7, VPS11, GAD1, SMPD2, NOS1, ICAM3, RUNX2, BBS2, EPHA4, ZBTB7A, GUSB, OTOF, RAP1A, SPATA19, TTC8, ITPR3, BIN3, TBC1D20, BMP8B, IGF1R, SCFD1, LAMP3, P2RX4, UBE2A, FANCL, UVRAG, CAMTA1, TSPAN17, HBP1, PTPN11, PSMC2, DDX51, RAB4B, PPP3CA, SLC2A1, STAT1, LSM1, BLM, HLA-DRB5, ANAPC2, PSMA5, RAD21, CTCF, GATA1, EIF4E, JUN, SLC5A2, KRTAP9-4, BSG, GNRH1, DUSP26, POLDIP2, WDR35, EME2, HIP1, BMP2, SF3B4, FZD5, WDR81, SECISBP2, KCNAB1, DCTN1, GNAT1, TDRD7, TLX2, XRCC2, STIM2, HDAC4, JAK1, ATF3, MAP6D1, SMR3A, LDLRAP1, MAB21L1, PLXNB2, CST7, TFRC, RPLP2, ALX3, CAPN2, NOX4, CDT1, NME1, NPPC, GNB3, MAFG, RB1CC1, NF2, RPS6KA3, UBQLN4, FGF13, CIITA, GAA, RAD51, KIN, NMD3, PPP3CB, ZC3H14, BTK, JPH4, CDH1, LIPT1, UBQLN1, CLIC5, THOC2, IDH2, IFT140, RCN3, PLK4, SEC24C, PHIP, ERCC3, ACLY, VDR, ARG2, SH3BP1, ALDOB, RPS3, SULT1B1, VPS13C, CCM2, MSN, PROK2, OTUD4, TSC1, CD74, POMT1, ITGAM, APOA2, RPL22, FAM111A, ITGA6, FLCN, LY96, RPL23A, COL5A1, MCM3, STX12, YTHDC1, NFKBIA, EIF5A, CYP4F12, DTNA, CD2AP, MKRN3, CLEC4D, ASAH1, ATP1A3, GTF2H5, RAN, AIP, CARD11, EMD, POMT2, IRS1, ABCD1, PCNA, SCN10A, HLA-DRB1, TPK1, SLC6A9, ATP7A, CBL, SIPA1L3, FGFR3, EDNRB, STC1, RPP25, SLC4A1, ADAM9, IRGM, AMMECR1, PPP1R9A, CFAP418, IL12RB1, EPGN, SRC, GNG2, EBP, RERE, MN1, LMOD3, SKIC2, KIF5A, RPS15A, ZNF683, FASLG, CCDC57, F8A3, ATP6V1A, GOT2, TBC1D14, ERCC8, IL27, TBX20, ESR1, SLC6A1, OASL, GPS2, QNG1, CANX, ZAP70, GCNT2, LYN, MYC, ITGB4, CACNA1I, DACT1, CPLX1, GALT, MADD, VAMP4, TNFRSF1B, C4BPB, MPV17, EFNB1, CXCL12, PIGT, VBP1, PSMC3, MAP3K11, FFAR2, CYFIP1, ABCD2, MAF, BTNL2, MTA1, SHPRH, PTPN23, PML, NRGN, TSPAN7, NCSTN, SH2D4A, WDFY3, MAPK3, ACOT11, RBM10, SLC4A5, PBX3, ACSL1, TNRC6B, SRD5A1, ABHD5, DIAPH1, TRPM4, STUB1, ITPKB, TMEM9B, IL26, AHCY, TMEM67, ERF, STAU1, DSP, TGM1, PIK3C2A, SLC35B3, KCTD13, SDHD, TPCN2, RRAS, OPA1, UCN, ASXL1, PALS1, DYM, CASP2, PIP5K1C, ITM2C, RNASEH1, PSMB6, ARX, PHF8, NF1, RBPMS2, ATIC, VAMP8, HIF1A, ATP1B1, IGHMBP2, KCNH3, AGRN, SERAC1, TBL1XR1, SPAST, B4GALT7, CRB2, ILK, OAT, SLC24A1, PDGFRL, CFL2, GJB1, PER1, HYAL2, HERPUD1, MBD5, TBCCD1, PSMB1, RBM8A, GLI3, MARK2, CHCHD6, TPM2, GAL3ST4, TIMELESS, TSC2, DYNLL1, ATP10A, ANKRD39, NDUFS2, GAL, IL7, FZD2, GP1BB, PLCG2, TRMU, SULF2, VCP, ZDHHC23, ARF6, YAP1, TNFRSF14, ACADVL, SMAD6, CDC73, NIPBL, PPP2R5C, LRRTM3, KCNN2, RPL36AL, SDHC, TMOD3, GPC4, TACR3, RAB8B, KDR, PPARD, MMP2, XRCC6, GNE, RHOA, TBC1D5, ISL1, CDC50A, ELMO2, MLH3, FBXO6, SERPINB10, MFHAS1, SPOP, PTPN22, SIDT1, RAPGEF1, XRCC4, RYR3, IFT80, NUP93, GRIA2, MMP14, OR4C13, SMAD4, NXF2, NOTCH2, BAZ1B, GBA1, GPR101, GABRP, SLC13A1, KISS1, DNAH1, CDC25A, CALCR, LATS1, HSP90B1, COL6A3, LEMD2, SLC35A2, TGM2, SLC5A6, PURA, ATP8B1, GPT, ABCA7, ZNF81, AZGP1, KCNQ1, SIAH2, GPR171, CCL2, DYNLT3, GPHN, POLR1C, TMED3, MCM8, IQSEC2, KCNA6, SLC12A5, PITX2, KLRC2, ZNF473, TWIST1, CSPP1, TRAF7, MAK, RFWD3, IL10, MAX, PDK3, WDR73, PSAT1, PAK1, TRAF6, RNF8, ATP1A1, KLHL3, DNAI2, ULK1, CCND1, FANCE, LETM1, MSH6, TINF2, PLP1, MUC6, MYCN, CHRNG, SLC29A3, TIAM1, SEMA5A, EIF2AK3, FGF3, RPL11, CD44, MTA2, UFC1, RPS21, TAF1, NGFR, HLA-DRA, CFLAR, RAB5C, EPHB1, PANK2, CYCS, EFNA5, RBM20, SLIT2, SPTBN4, FOXP3, NEDD4, ITGA1, AQP7, C1QBP, OTX1, TTC12, CD3E, FANCD2, FIP1L1, AS3MT, NCOA1, TMSB4X, IRX3, SYK, HRK, CCL28, PSMD5, ZIC2, PPP1R3F, GZMB, INSL3, RPS29, SCN1B, MCFD2, GOT1, KCNMB3, DAAM2, NUDT1, TESC, COG5, CALM1, IRAK1, CBR1, LIG4, PSMD2, ALB, CAMK2G, DNMT3A, BMPR2, LMBR1, DHX38, PSMB9, LFNG, FAS, MAP2K1, SRA1, MAP2K2, OR13C9, FOXRED1

Column: 12920_2022_1306_MOESM3_ESM.xlsx-GO_gene_sets_used_in_the_GSEA-Unnamed_85
Caption: Additional file 3. GO and KEGG gene sets used in the GSEA
Genes (1526): TNNT3, PCSK5, SLC37A4, PEX14, TPH1, GSK3A, C1QBP, HERC2, PSMB2, COXFA4, GNAT2, FBP1, ARHGEF7, ABHD6, AIFM1, SOX8, B3GALT6, SYT15, TINF2, UBR2, FZD7, SMARCAL1, NEB, RTN1, BTK, MYB, KIF7, MMP3, UCHL5, PTGDS, TAOK2, ANXA2, SLCO2A1, AMIGO1, PSEN2, MLKL, BCL11A, METTL5, NDUFS7, WDFY3, APOC1, IL17RD, PCCB, BID, SCN4B, HTR2A, SEMA3A, ATP7A, GADD45B, MS4A2, RPL5, TRIM46, BAG4, PTPN6, LAMA5, HCCS, IFNG, SLC28A3, BMP6, MDGA1, UQCRFS1, POLG, DPM1, GLUL, ERCC3, COMT, YAP1, PRKCZ, IFI6, TARDBP, PSMC2, CACNA1I, ABCD3, BARD1, VAV1, DGAT1, PGAP1, CALM3, FADD, ST3GAL1, COG7, PDK4, ITSN2, GSN, NHS, FOXH1, BIRC3, RPS19, KCNJ14, CD59, BMPR2, AURKB, FPR1, TFB1M, COL5A1, POLR2G, GALC, POLR3A, FBXO4, MAK, IGFBP5, MRPS16, STAC2, CLTC, CALM1, NSD1, ST6GALNAC4, VAMP1, CASP2, RPL22, BST2, HSD3B7, STATH, RPS10, CACNA1H, CD8A, TRIM32, CXCL10, DHCR24, PAK3, PTPN9, CCAR1, RPP25, IRAK2, PDK3, OGG1, MAPK3, RAB27B, CACYBP, IL7, GAA, DLL1, CYP27A1, HDAC6, HBB, AQP9, FXYD1, SLC25A20, TPM2, KCNN4, SLC25A11, BBS9, ABT1, JAM3, MRPS6, DEFB106B, CLASP2, CPLX4, RFXAP, INPP4A, TBX22, AFF4, TNFRSF1B, CAPN1, SACS, NAPB, KLRC4, PLAG1, MAPT, ISCU, PIK3C2A, MAP3K7, RHOA, TMEM108, RPS15A, TBCD, SLC7A7, AXIN1, WWOX, SGPP1, PEX26, IRS1, FBXW7, PIGG, EEF1A2, MCM3AP, SIRT2, DHX9, TMPRSS4, TAP2, COL11A2, CEP57, HEXB, NDUFV1, ITPKA, RYR1, ITGB1BP1, GABRA2, GNB3, ACOX2, CYB5R3, TFAM, SHH, DLST, NEDD4L, FANCA, FOXC2, CPT1C, HIVEP2, P2RY12, SLC5A3, INVS, MTM1, FZD6, ARRB2, SMARCA4, PSMD13, BAX, AUTS2, TRAF6, CTTNBP2NL, POLR2K, PPP2R5A, SMC3, GHRL, KIF11, CASK, PLA2G10, SLC5A6, MCM4, FNTA, FAM111A, EFNB1, PKP1, ATM, FCER1G, ADAMTS10, RB1, DPP9, RRAS, CRADD, YY1, HMBOX1, ACE2, SNW1, LARS2, KEAP1, PRKCD, EIF4G2, PROK2, KCNMB1, NEK1, ELOVL3, FLNB, TFR2, RARA, GNAO1, NGLY1, TSPAN12, ESR1, KCNA1, EDNRB, ADAM17, TBC1D20, SET, EIF4G1, SUV39H1, SNCA, RNF26, SPRED3, PARD6G, KCTD1, RET, MLH1, GFPT1, RPL30, MUC20, CD19, EGFR, CCDC8, SATB2, DHRSX, KCTD3, C9orf72, RPS4Y2, ATP8A2, CAMTA1, VCPIP1, ACTN4, CCL3, DDHD2, FSCN3, SMAD2, ATP2B4, SLC44A1, RNF126, AKAP8L, GCC2, STK40, NUP153, MCTP2, PLA2G4A, ASPH, CDKN2C, CCL21, MTRF1, KRTAP10-5, RIPK1, PIGA, NR2F2, APP, NEDD4, GORASP1, GOLGA3, LEMD3, FHL2, CNGB1, RAB23, PRNP, SPTLC2, PHPT1, RAD51, ARID2, PDGFRB, UXT, CFH, NME2, CSRP1, NPHP1, NSDHL, MAGEC2, MAPK1, PDK2, CHMP5, GPC3, PDHB, CACNG1, PRKAR1A, NDUFA9, USP27X, SCN9A, APEX1, TRADD, KL, EIF4G3, JUP, VPS13A, DBNL, CHRNG, TCF7L2, MAP1B, F13A1, GMPS, MAN2A1, MRPL12, RHOQ, FAT4, DVL3, PCCA, RASGRP3, CCDC66, TRMT5, LTBP4, ATP10A, CNTNAP2, GPR143, NFIB, FCGR2B, PPP1R9A, DPH1, MYH9, COLQ, RPS7, MASP1, FNTB, IFNA7, HMGA2, ITGAV, TP53BP1, GSK3B, NOVA2, SLC6A4, CLCF1, PTK2B, MKKS, ETFA, FAM50A, TNFRSF13B, DNMT3A, PTPN23, ATG9A, ABCA5, TAF7, CCT5, GBF1, NOL8, ZNF521, ADA, UBTF, XAB2, PRPF19, EZH2, SYNE1, MEF2C, VCP, KRT10, NELL1, KRTAP1-5, RGS12, CDKN1C, FLT3, LETM1, TAF1, MTMR2, DPPA3, IRF8, NDUFA1, SLC22A6, ICA1, LIMA1, CDH23, RPL26, PRTN3, GRIN1, ID2, SMAD5, VRK3, CHCHD3, SLC39A7, SFTPB, MYH10, AXL, MTMR6, NUP107, PITX2, PDE4D, TLR3, ALG11, PIGB, TWIST2, FKBP1B, NLGN1, SLC4A1, CALM2, SMOC1, WFDC11, SOCS1, SSH1, XCR1, HIPK2, PORCN, GSTP1, SLC38A1, NAB2, GNA11, TNF, PPP1R15B, LYZL1, DDIT3, IGF1, CYFIP2, PLK1, E4F1, AHI1, PRDM9, PTPN20, LTBP3, TSC2, RAF1, TGFA, BNC1, ZFP36, STAT2, HLA-DPA1, TMEM98, VEGFA, ARMC8, FASN, LZTR1, DNAH7, DDHD1, KATNB1, ATP1A3, PSMD3, TTC8, EPB41L5, PDXP, RPL6, DENND4C, CYFIP1, PDHA1, HSD17B4, DMXL2, GPSM1, POLDIP3, COASY, FAP, HYLS1, HLF, POT1, DVL1, SRC, SPG21, UBE2T, SLC44A2, USP9X, WDR45, LGALS3, SLC16A2, SLITRK3, ITGA4, DCHS1, P2RX7, CDYL, TAF15, WIPI2, ENG, SORL1, SDHC, COL8A2, ISYNA1, HARS2, FDPS, EFTUD2, CD3G, SDC1, ITGA2, RARB, PLXNA3, CHST3, PON2, FUT8, HSD17B6, BCL9L, MBD4, ALOX15B, SLC35H1, THRAP3, GP1BB, NIPBL, TGIF1, RDH5, EDN1, TFDP1, PACS1, CPT2, TTLL5, FRMPD1, LSM3, TBK1, CAV2, NDOR1, BBS7, FGF17, IL2RG, GTPBP3, HBA2, RORC, ATP1B2, GTF2H2, NUCKS1, PROC, ZDHHC21, ETS1, NR1H4, RTN4, CDH1, NRGN, DYNC1I2, DEFB124, RPS20, ING3, SMARCB1, SOX18, HRAS, HPX, IFI16, BTG1, ATP6V0D1, NEFL, C3AR1, PCK2, KRTAP4-3, CUBN, RPS27A, CRKL, CYP26B1, PAK1, CHD7, PROKR2, TNNT2, IRS2, EXT2, CRB2, CD81, HMOX1, SOS1, KCNAB2, EIF4ENIF1, DNAJB6, BMPR1A, KLHL22, BCL2, MKRN3, HSPB1, POLA1, TRIM67, CBL, KIF1B, DCAKD, RAD21, NARS2, YBX1, ABCD2, VPS33B, ASAH2, VAC14, PCNA, F2R, NR1H2, KRT16, FKBP6, DARS2, KLF4, MYC, FZR1, DUSP3, SYT17, NTRK1, NUPR1, AP3B1, POLR1B, SMCHD1, ENPP2, ASXL2, ODC1, NUP155, LY9, IL18R1, SLC6A9, CTDSPL2, NSF, PHKG2, TUBB3, WDR35, IVD, ACIN1, HMGB1, TCF20, SYNJ2, KRAS, HDAC4, GNAS, SLC17A7, ALDH1A2, POMT1, FGL1, SETD1A, PANK2, DLEC1, HOXB3, NOL3, STAR, RASGRF1, LDLRAP1, SYNE2, FBN1, NDUFV2, RRM2B, JAG1, RAB8A, HP, STIM1, ACAD9, PSD, MDFIC, TPR, RFC1, PSMC1, ZBTB16, CTCF, UBE3B, FKBP8, RIPK2, APOM, ALG8, HMGCL, NOTCH1, VPS18, DMAP1, UBE2S, ITGA7, B2M, JAK2, DAZ3, ACTB, PDYN, TNFSF10, GDNF, GGA2, KCNB1, ABHD12, CDC25C, LIMK1, RUNX3, PRKAA1, DKKL1, DHX37, PRDX1, PI16, RPL13A, ERAL1, IL11RA, RELN, EPHA8, SPHK2, ARRB1, LMNB2, OFD1, SH3TC2, STAT4, G6PC1, RPL24, ANAPC1, EEF2K, GPR148, CSPP1, MGAT5, PDPK1, DYNC1H1, PKN2, ATAD3A, SNX16, VIM, MMP14, SON, SEMA5A, ZBTB20, DAXX, EPHB3, VPS53, SCNN1G, ZCCHC8, AGTPBP1, TYSND1, COL1A1, FOLR1, TTN, BPGM, CUEDC2, NKIRAS2, ITGB2, PSMD9, IDE, FTO, WNT10B, MYD88, MACF1, PLN, GPR161, TDRD6, GLI3, IDH3A, SLC29A4, IKBKB, MRPL4, UBAP2, ACTG1, SMO, EEF1E1, FURIN, SPINT1, IKBKG, LRRC56, TRIM21, TRPV6, RPS6KA1, ZNF408, DNAJA1, SHANK3, EWSR1, CYP1B1, ECM1, SEMA5B, STRBP, GTF2F1, USP47, TYROBP, DYNLT1, MYO1C, NEU1, RPIA, HLA-G, IL12A, HSP90AB1, CACNB3, HHEX, PIGF, DYNC2LI1, SLC22A5, SIN3A, NUP214, PSAP, ARID1A, WDR4, HSPG2, CD2AP, CDK5R1, AKT1, STAT5A, KIT, PTPRO, CDS2, RGN, SF3B1, DND1, E2F3, FXYD2, TNFRSF1A, INPP5E, PEX1, BMX, SMN1, PKD1, INSR, ARF1, SAR1B, CCL19, USP28, RNF125, OR4D1, ACO2, SCN1B, GMNN, HDAC8, CACNA1E, EMD, CD14, SNAP25, FBXW8, CPS1, PIK3CD, PSMC6, DPAGT1, PPFIA1, NTNG1, PYGM, PCMT1, TFRC, KLRD1, SARS2, RAN, CACNA1A, SNRPB, PTEN, ZNF683, FHL5, AEBP1, MECP2, ABCC6, ARG1, SLC20A1, PSMD1, APC, SH3KBP1, RPL27, TNC, IQSEC2, TPCN2, LUC7L, ATAD3C, RPS27, LMNA, DCC, PLEKHO1, GLS2, BAG5, HLA-B, NDUFA13, AKR1B1, NTN1, SFRP1, GGA1, AP4S1, RPL38, LEP, COL2A1, MAP2K7, PARK7, KIFC1, VPS4A, AGA, SCO2, FGF3, IL1B, EPB41, PAG1, USP25, WRN, TK2, SLC9A4, WDR19, PTPN11, DKC1, JMJD1C, GNAI2, WNT3, STS, MCM8, ITGB3, ACADS, SEMA7A, GATA2, DPF2, VPS13D, HPD, MT2A, GATA4, IFNW1, PHLDA2, USP8, AP1M1, EXOC2, TWSG1, AHCY, BLM, SPOP, CLCN7, HK2, GABRP, CAPN3, RYK, IDH1, FGR, SRGN, FKBP1A, IDH2, FLOT2, GABRD, AVPR1A, ATP6AP2, EPB41L2, TRPV4, MCM2, RPL37, PLA2G6, TGFBR1, BGLAP, PLA2G3, RELA, SERPINE1, GAS6, RPS27L, PQBP1, SYAP1, NPR1, DNM2, CCBE1, MMP2, CKAP2, PPARD, WNT1, RPL23A, DERL1, RPA1, SULF2, FXR1, ABCD4, TUBGCP6, ARF4, LHX1, PMP22, SLCO1B1, PINK1, PTPRM, BRAF, PDCD2, RPL19, CLEC7A, CD36, TFG, ADAMTS1, CYBA, SIRT7, MYOCD, IFT20, ATP6V0E1, MED12, L1CAM, TMEM38A, COX5A, UVRAG, ATF4, CEP290, SPAG1, OBP2A, RAB3A, PURA, CCL2, CNIH2, TGFBR3, LTA, BMAL1, DST, MCM7, PDGFB, SMURF1, UBE2A, GRIA3, ATP2A2, CBLB, ELAVL1, HLA-E, SH3GL2, CES2, POU4F1, HTR3A, PTK6, MSX2, ENPP1, HDDC3, ANXA4, GCM2, MKNK2, HIF1AN, ITGB4, SPTBN5, NDST4, FRMD4A, MYLK, BICD2, ERCC2, DYNC2H1, SLC4A8, TXNDC8, STRN, RPS6, MITF, ATP6V0C, PSMC5, IRAK1, MAG, NF1, TGFB1, SKI, SMARCD1, NPY1R, SLC35B3, HPR, PDPR, DALRD3, GBP1, FLII, COL7A1, TRIM68, PSMA6, MIDN, POLR1D, SPA17, DNAI1, ETV2, THOP1, ARFIP2, RSPO2, RIT1, MCFD2, ACSL4, PPARG, ZDHHC16, PHEX, CYP3A5, CHFR, ARG2, CD96, PDE6G, RPL8, TNKS, UBE2O, PSEN1, PTPRK, WAS, GBE1, RFT1, RPL35A, GRIK2, GMPPA, NT5E, IFIH1, TIFAB, PMM2, PDIA3, KCNQ1, MBTPS2, TRAF7, IRX1, EED, FANCD2, SGCG, MDM2, PSMD12, SLC26A2, CAMK2N1, WNT11, CTTN, GATA1, FBXO7, RFPL1, RPS28, MT1B, DEGS1, ACSL3, SREBF2, SEH1L, RB1CC1, HAL, GPC1, LMAN1, ATF6, B3GAT3, PELP1, SLC8A1, PPP1R13B, CCDC51, ZDHHC2, C12orf57, FOXF2, CTR9, CD79A, DLD, TICAM2, NNT, MRPS34, PDGFD, XBP1, NMNAT2, ALG14, ERCC5, NYX, WBP2, ACVR1B, RPS23, STXBP1, OCRL, VIL1, PIK3C2B, CRYBB2, EML3, FAH, PSME4, KIF25, VAMP2, DYM, SLC12A5, IRF2BP2, ALDH18A1, RAB18, GNAQ, OR4C12, CD46, LRTM2, TPM3, MDH1, RUNX2, IGSF8, SPI1, TGFB3, VEGFB, PPP2R5D, CHMP6, PML, KPTN, NASP, ATR, CASP8AP2, ART1, OBSL1, DMPK, PKP4, AURKA, TRIM5, FETUB, SMAD7, MARS2, TBX21, NSUN2, ABCA1, PSMB7, GBA1, BCORL1, PAX2, POMC, USP36, RAB43, EIF2AK4, NOTCH2, ECT2, PIK3R2, HADHB, TLR1, SLC2A8, TAS2R43, WNT6, CD74, TSPYL1, PGM1, PCSK9, NRBF2, IRF6, POR, TACSTD2, STX16, CDKL5, INCENP, TBX18, CAV3, RANGAP1, MMRN1, RNF113A, ZFP36L1, XPA, TIMP1, TSC1, MAPKBP1, CNOT12, RNF43, RAB11FIP4, NDUFB3, GAD1, LMOD3, SGK3, TERT, XRCC4, PLA2G4D, OR1A2, ABCB11, RUNX1, FANCG, COL6A2, ZIC2, CTBP1, TCF4, TCIRG1, LYN, SLC25A24, HNMT, IFT172, OTOR, RTN4R, NODAL, KCNIP2, HCN3, MAGEF1, EXT1, GAD2, TRAT1, NLGN4X, ELK1, NHERF1, NCF1, SERPINA1, KIF13A, GNGT1, CRIPT, BSCL2, GLRX5, TAC4, MADD, KCNJ10, SLC25A14, LRRC8A, UCP2, TRIO, FZD2, PMPCA, HESX1, CCDC47, GPR37, SLC30A10, KCNJ1, NEK2, PPIA, MTA2, USP44, PASK, RERE, ROPN1L, FABP4, CTSH, DCPS, MINK1, IK, WT1, PSMC3, ATP13A2, KCTD17, NDP, IL1RAPL1, NLRP1, NF2, EPHB1, RNASEL, HSPA8, AKT2, RAB11A, ACY1, SCARB1, SEMA3F, SEMA6D, TP53, SDCCAG8, TBX15, MYO5A, WASL, RBBP8, WNT7A, CSTB, GGA3, SLFN11, SPCS1, PHF21A, PSRC1, RGS18, IGF2R, PPARA, TLK2, SLC4A4, TNIP2, EXO1, MFAP5, RASGRP1, EGF, HSPBP1, SRY, PTGER4, SIT1, XRCC1, NR1I2, CIITA, EPS8L1, DNMT3B, TGFBR2, HPGD, EFEMP2, FYN, GALNT1, POLD1, WNT2B, GPC4, SHMT2, IL15, PYCARD, PDGFA, GPR21, FTSJ1, PSMB9, DNAH1, PSMD7, MYCN, EVPL, RNF8, LPIN1, PEX7, KIFAP3, ARHGEF2, SEMA6A, ACTN2, ATP6V1B2, BRIP1, ATP6V1A, GSTO1, PIGW, NTNG2, PARP11, SDHB, SH3PXD2B, BMP7, NFKBIB, FGF18, TTC7A, SIPA1L3, MAD2L2, HEXA, PTPRN2, ANXA11, GTF2H5, EFNB2, GOLPH3, CAT, GJA5, CIDEC, GOSR2, CILP, JUN, NRP1, SYVN1, WAC, CTNND1, SKIL, GGH, FOXM1, SERPINF1, ADAMTSL2, KCNH6, LIF, PTPRF, IGF1R, MAP3K1, CDC25B, OAT, NXN, ERCC8, RNASE10, PIK3R1, XRCC6, RAB6A, RTEL1, FBXO38, MAP3K3, CDC42EP4, LEF1, POU2AF1, ACP5, NDUFS3, NRIP1, FRZB, LCMT1, SIL1, EPHB2, PMS2, PHF1, QKI, ESPL1, PPP1R3B, SMARCA2, IL6, LRP6, TFCP2L1, CACHD1, GOT1, ENDOG, SAA1, RNF4, ABCB4, NOTCH4, PTGS1, MRPL40, SDK2, GNB1L, STOX1, NOS3, KIAA0586, AGTR2, PPP3CA, PLCG2, SFTPD, MED25, PEX19, LGALS1, HOXD4, CCDC69, MYH11, CTSB, LBR, DOC2B, NPM1, PIWIL1, HEG1, TBC1D10C, EIF4E, HDAC2, CNOT7, AP3D1, MST1, PSME2, INPPL1, RSPRY1, HLA-DRB1, ERCC1, MOSPD3, ELP3, PSAT1, NDUFB11, CMTM6, RNF5, SNAP23, EGR2, JAZF1, EREG, MALL, SSBP1, CLEC12B, ISL1, SYNJ1, HGF, SLC27A1, ARV1, CAPZA1, IMPDH1, RAB11B, TFPI, SDHA, MAF, USP5, CXCL6, PKD2, ALOXE3, PSMC4, WIPF1, COL4A1, HABP4, MTNR1B, TRPS1, DHCR7, RAP1A, SLC8A3, ZAN, CNOT4, CLCC1, TWIST1, TRH, ACTR8, GGPS1, OTUB1, LRP5, PTX3, EHMT1, CCR1, E2F4, CLDN17, GHSR, MAPK9, FOXB1, PIGT, PIGS, LAMB3, PPP1R15A
